Paper: PMC13541512
Gene lists read by software from the paper's tables and supplementary files (Rummagene). Names were converted to human gene symbols, whatever the organism studied; row order is not kept.

Column: v1.xml-Table_1-Antibody
Genes (7): AIF1, ACAA1, TOMM20, ACOX1, ABCD3, PEX14, GAPDH
